Paper: PMC11338853
Gene lists read by software from the paper's tables and supplementary files (Rummagene). Names were converted to human gene symbols, whatever the organism studied; row order is not kept.

Column: fonc-14-1436942.nxml-Table_1-Validated_Target_s
Genes (10): KLF4, MET, HPSE, FOXA2, PKM, MEF2C, MT-CO2, STAT3, TJP1, PDPK1
